Gene lists read by software from the paper's tables and supplementary files (Rummagene). Names were converted to human gene symbols, whatever the organism studied; row order is not kept.

Genes (10): KPNA2, TIMP2, CTSD, PPT1, FLNA, PFKM, COL5A1, ACTB, AIFM1, VAMP3
Column: jciinsight-6-154089-s053.xlsx-WCP_Overcorr_with_WD_WDvUnT-Molecules
Caption: Supplemental table 1

Genes (24): ADH5, PGD, ALDOA, NDUFB8, FLNB, HSPA4, GPI, FMO1, RYR1, PGM2, PGAM1, HSP90AA1, IDH1, MYH7, ACAT2, PCK2, SHMT2, LTA4H, PKM, GSTM5, COL12A1, MTHFD2, LDHA, CRABP2
Column: jciinsight-6-154089-s053.xlsx-WCP_Worsens_with_WD_WDvUnT-Molecules
Caption: Supplemental table 1

Genes (268): PIK3C2A, VEGFA, RPS6KA1, TGFB2, TNRC6A, TGFB1I1, PLK1, RAF1, BCL2, CBX4, SMAD3, SORBS2, IGF1R, MAP2K7, CALR, USP1, SHC1, PHC1, NUAK1, SOD1, DUSP6, SOCS1, PEX19, PTEN, EWSR1, MYC, CCNA2, E2F7, AR, SREBF1, DGCR8, GADD45G, ANAPC2, MXD4, GJA1, DNAJC2, RXRB, BRCA1, LGALS3, AGO3, PBRM1, TERF1, UHRF1, YY1, NPTXR, CNOT6, CDK18, RSL1D1, SMG1, HELLS, TSC22D1, SUN1, TRPM8, FZR1, RUNX1, SYK, ZMYND11, CCN1, CAV1, MDM2, SRF, SMAD5, RECQL4, TRIM28, BCL6, CENPA, ANAPC5, GAPDH, MKNK1, CTSZ, RNF2, MAPK9, NOTCH3, DUSP4, CXCL1, MAPK14, SUZ12, EEF1A1, PCNA, BACH1, SIX1, CSNK2A1, RRM1, HSPB2, NSMCE2, TNRC6B, RPS27A, BCL2L1, CCND1, GRK6, MAP2K3, MRE11, RBM38, NFKB1, NEK6, CBX6, RBBP7, UBE3A, RBBP4, MVK, MORC3, S100A6, IRF7, BRAF, TGFB1, ID2, NTN4, ZMAT3, MAP2K6, TMSB4X, CDC23, TOPBP1, CDKN1B, SIRT1, MAPK11, HSPB1, HIVEP1, SMAD1, UBE2C, CBX7, E2F1, AKT1, CCNE1, MAP3K1, PPARG, NEK1, ERRFI1, IRS1, ZFP36, CDK1, KDM5B, ASS1, H4C8, TFDP1, SRSF3, MAP4K4, NFE2L2, CD44, LMNA, HAVCR2, DEK, H4C9, HBEGF, MAD2L1, GSK3B, SMAD9, IGFBP7, MAGOH, HMGB1, EZH2, NBN, PEBP1, OPA1, PDPK1, HSPA9, HYOU1, XAF1, SPIN1, BIRC5, SENP7, FIS1, ETS1, UBE2E1, CEBPB, IGFBP3, LMNB1, DHCR24, IL6, TCF3, EPHA3, RRM2, ERGIC2, H2AX, BUB1B, PARP1, ASPH, AGO2, MCRS1, SIRT3, NAMPT, FOS, SMAD6, EGR1, MAP2K2, ACD, IDH1, PLA2R1, CTSD, CRTC1, BMI1, NDRG1, PHC2, PML, FANCD2, PMVK, CDKN2C, H3-3B, PLAUR, FGF2, SNAI1, ILF3, FOXM1, MAPK1, PDGFB, IGF1, ABCA1, CLU, CCNE2, IGFBP6, PHC3, CDK2AP1, UBTD1, YPEL3, MINK1, GATA4, ZBTB7A, CHEK1, SMC6, PPP1R13B, BHLHE40, PCGF2, FOXO3, EEF1B2, RUVBL2, PKM, SGK1, FXR1, TAGLN, MSN, PGD, PIAS4, IGFBP5, HMGA1, SMARCB1, NINJ1, CDC27, ACLY, KDM6B, KIF2C, UBC, ID1, CDKN1A, ITPK1, SRC, MIF, HJURP, HIF1A, E2F2, MAPK7, MYLK, SKIL, SRSF1, BLVRA, JAK2, MYBL2, RPL5, FBXO31, CAVIN1, TYMS, MAP2K1, PIM1, HSPA5, CPEB1, RBL1, DKC1, AURKA, PRKCI, NR1H2
Column: jciinsight-6-154089-s054.xlsx-A_RNAseq-gene_name; jciinsight-6-154089-s054.xlsx-E_RNAseq_Senescence_Genes-gene_name
Caption: Supplemental table 10

Genes (122): CAVIN1, HIVEP1, FOXM1, PCGF2, CCN1, CPEB1, SIRT1, SMARCB1, PKM, SMG1, MAP2K6, CDKN1B, CDK2AP1, BCL6, MCRS1, RUVBL2, CBX7, LGALS3, AKT1, SENP7, CHEK1, EZH2, FXR1, PBRM1, SREBF1, HMGB1, MAGOH, TFDP1, SRC, IRF7, SNAI1, NTN4, ERRFI1, FOXO3, CDKN1A, NUAK1, PMVK, BRCA1, PML, MAD2L1, XAF1, YPEL3, MAP2K3, NEK1, PEX19, MYC, CENPA, PIM1, VEGFA, PEBP1, BRAF, SOD1, EPHA3, SIX1, ITPK1, ASPH, SYK, BLVRA, IGFBP5, MORC3, UBTD1, RAF1, TGFB1I1, DGCR8, RUNX1, ID1, CDK18, NINJ1, ZMAT3, CSNK2A1, SRSF1, PIAS4, ACLY, CDK1, KDM5B, SOCS1, NOTCH3, NEK6, CAV1, BMI1, DHCR24, PDPK1, USP1, DEK, MXD4, GRK6, MVK, MAP2K7, MYLK, SORBS2, GATA4, HSPA5, NFE2L2, CCND1, MAP2K1, AR, ZFP36, RSL1D1, FBXO31, MAPK14, IGFBP3, HSPB2, EWSR1, CXCL1, TRPM8, BHLHE40, CEBPB, MAP2K2, SPIN1, PIK3C2A, SGK1, E2F1, PLA2R1, NDRG1, TMSB4X, ETS1, AURKA, IGFBP6, FOS, HJURP, TRIM28, GAPDH
Column: jciinsight-6-154089-s054.xlsx-A_RNAseq-HAGR_GeneID; jciinsight-6-154089-s054.xlsx-E_RNAseq_Senescence_Genes-HAGR_GeneID
Caption: Supplemental table 10

Genes (202): CDKN1A, SNAI1, PRKCI, SUN1, BCL2L1, CNOT6, E2F7, SMAD6, HSPA5, NR1H2, NEK6, MYC, RPS6KA1, E2F2, PDGFB, RRM1, MSN, ANAPC2, MAP3K1, TNRC6B, CAV1, ASS1, RAF1, CD44, TFDP1, AGO3, EZH2, RNF2, RBM38, RBL1, MRE11, UBC, CBX6, TAGLN, HJURP, CDKN1B, FIS1, DEK, NPTXR, MAPK11, ILF3, CCNA2, IDH1, SIRT1, HSPA9, RPS27A, SMAD1, GSK3B, UBE2C, TNRC6A, PTEN, CCND1, ZBTB7A, ANAPC5, TGFB2, NBN, IRS1, TOPBP1, OPA1, DKC1, AKT1, PPP1R13B, CEBPB, JAK2, EEF1B2, SMAD3, BRAF, NFKB1, MAD2L1, MAP2K3, CCNE2, NINJ1, ZMAT3, CDKN2C, ID2, SMARCB1, YPEL3, E2F1, NTN4, SHC1, SMAD5, BACH1, PML, CAVIN1, SKIL, CHEK1, SRSF3, DUSP6, CRTC1, AGO2, EGR1, PARP1, MORC3, IGFBP3, HAVCR2, KDM6B, SRSF1, PCNA, SUZ12, MAPK9, MCRS1, MKNK1, MAPK7, HYOU1, BIRC5, PHC2, CPEB1, H3-3B, PIM1, DUSP4, HELLS, RPL5, RBBP7, YY1, TERF1, PEBP1, IGFBP7, CCNE1, UBE2E1, RECQL4, H4C9, CBX4, HSPB1, MINK1, PBRM1, MYBL2, NSMCE2, SMAD9, GJA1, HMGA1, PLAUR, MAP2K7, ACD, SREBF1, S100A6, IL6, RRM2, UHRF1, TGFB1, NDRG1, GADD45G, MAPK14, FOS, TSC22D1, CDK1, MAP2K6, LMNB1, DNAJC2, KIF2C, MDM2, TCF3, CALR, IRF7, PHC3, ERRFI1, UBE3A, PLA2R1, FOXM1, CDC23, CTSD, CLU, NAMPT, PLK1, ID1, CDC27, MAPK1, IGFBP5, ETS1, CTSZ, BUB1B, FZR1, CSNK2A1, ABCA1, BCL2, RBBP4, PPARG, ZMYND11, IGF1, MAP4K4, FGF2, HBEGF, MAP2K1, H2AX, PHC1, RXRB, GAPDH, PGD, H4C8, SIRT3, MIF, TYMS, PIAS4, HIF1A, LMNA, SRF, ERGIC2, CENPA, EEF1A1, IGF1R, BRCA1, FANCD2, SMC6
Column: jciinsight-6-154089-s054.xlsx-A_RNAseq-Csgene_HumanGeneSymbole; jciinsight-6-154089-s054.xlsx-E_RNAseq_Senescence_Genes-Csgene_HumanGeneSymbole
Caption: Supplemental table 10

Genes (64): CTSD, LIMA1, EWSR1, NDRG1, RUVBL2, CDK4, EEF1B2, MSN, SORBS2, AIMP2, APEX1, PEBP1, MDH1, TAGLN, MAPK3, ILF3, RRM1, CCN1, HSPA5, S100A6, DUSP3, NCAM1, MAPK1, RUNX1, TOP1, PCNA, IGFBP5, GNAO1, CTSZ, LGALS3, GLB1, LMNB1, FXR1, MAP2K1, TGFB1I1, SUN1, ARPC1B, PKM, H2AC20, PGD, PSMB5, RBBP4, RSL1D1, PIN1, EGFR, CKB, CAV1, SOD1, NAMPT, HSPB1, HSPB2, BAG3, CDK1, MAGOH, ANXA5, RAC1, FIS1, CD44, ACLY, MIF, IDH1, RHOA, YAP1, RPL5
Column: jciinsight-6-154089-s054.xlsx-F_Whole_Cell_Proteomics-gene_name; jciinsight-6-154089-s054.xlsx-I_Whole_Cell_Prot_Senesc_Gene-gene_name
Caption: Supplemental table 10

Genes (32): TGFB1I1, PEBP1, HSPA5, TOP1, BAG3, CAV1, DUSP3, LGALS3, CKB, GLB1, CCN1, ARPC1B, CDK1, FXR1, EWSR1, MDH1, PSMB5, NDRG1, SORBS2, PKM, HSPB2, CDK4, YAP1, LIMA1, RSL1D1, ACLY, MAGOH, SOD1, IGFBP5, RUNX1, RUVBL2, MAP2K1
Column: jciinsight-6-154089-s054.xlsx-F_Whole_Cell_Proteomics-HAGR_GeneID; jciinsight-6-154089-s054.xlsx-I_Whole_Cell_Prot_Senesc_Gene-HAGR_GeneID
Caption: Supplemental table 10

Genes (43): RAC1, ILF3, MAPK1, PIN1, ANXA5, GNAO1, CDK4, CTSD, CTSZ, TOP1, NDRG1, PSMB5, RPL5, CKB, APEX1, PEBP1, HSPA5, IGFBP5, AIMP2, TAGLN, IDH1, HSPB1, FIS1, H2AC20, EGFR, CD44, RHOA, NCAM1, MIF, EEF1B2, MSN, CDK1, SUN1, MAPK3, CAV1, MAP2K1, S100A6, RBBP4, PGD, PCNA, RRM1, LMNB1, NAMPT
Column: jciinsight-6-154089-s054.xlsx-F_Whole_Cell_Proteomics-Csgene_HumanGeneSymbole; jciinsight-6-154089-s054.xlsx-I_Whole_Cell_Prot_Senesc_Gene-Csgene_HumanGeneSymbole
Caption: Supplemental table 10

Genes (57): PSMB5, DHCR24, DNM1L, GLB1, DHX9, CCN1, HSPA9, HYOU1, LMNA, TGFB2, MFN1, HSPB1, S100A6, SRC, MSN, EGFR, PKM, CKB, LIMA1, MIF, GNAO1, MAPK1, TAGLN, PHB1, NDRG1, OPA1, HSPA5, RPL5, CALR, NCAM1, MAP2K1, ILF3, ACLY, KRAS, SOD1, MCL1, SERPINE1, H2BC3, CTSD, ARPC1B, EIF5A, APEX1, FIS1, FXR1, ANXA5, MDH1, RAC1, IGFBP7, ERGIC2, PGD, LGALS3, RHOA, CDK1, IDH1, ASPH, CAV1, H2AC20
Column: jciinsight-6-154089-s054.xlsx-K_Isolat_Mito_Proteomics-gene_name; jciinsight-6-154089-s054.xlsx-N_Isol_Mito_Prot_Senesc_Genes-gene_name
Caption: Supplemental table 10

Genes (23): PSMB5, HSPA5, SERPINE1, DHCR24, MAP2K1, DHX9, NDRG1, FXR1, GLB1, ARPC1B, MDH1, CAV1, CDK1, ACLY, CCN1, LGALS3, SOD1, LIMA1, PKM, MCL1, CKB, ASPH, SRC
Column: jciinsight-6-154089-s054.xlsx-K_Isolat_Mito_Proteomics-HAGR_GeneID; jciinsight-6-154089-s054.xlsx-N_Isol_Mito_Prot_Senesc_Genes-HAGR_GeneID
Caption: Supplemental table 10

Genes (42): APEX1, MSN, HSPA9, OPA1, CALR, ERGIC2, NCAM1, FIS1, RHOA, CKB, PGD, MFN1, HSPB1, LMNA, GNAO1, HSPA5, H2AC20, CAV1, DNM1L, MIF, MCL1, HYOU1, RPL5, ANXA5, PHB1, TGFB2, S100A6, NDRG1, KRAS, EGFR, PSMB5, MAPK1, EIF5A, CTSD, TAGLN, RAC1, MAP2K1, IGFBP7, CDK1, H2BC3, ILF3, IDH1
Column: jciinsight-6-154089-s054.xlsx-K_Isolat_Mito_Proteomics-Csgene_HumanGeneSymbole; jciinsight-6-154089-s054.xlsx-N_Isol_Mito_Prot_Senesc_Genes-Csgene_HumanGeneSymbole
Caption: Supplemental table 10

Genes (106): TGFB1, TGFB3, MRE11, FOXO4, ITPR3, NFKB2, BRAF, RNF2, E2F8, STING1, ETS1, DLD, MAP2K7, CDK4, PPP2R3A, RAP1B, EIF4EBP1, FZR1, DLAT, ANAPC5, SMAD1, KRAS, CAPN2, TGFB2, E2F1, ACVR1, CAT, PPP2R5B, PIK3C2A, PPP2CA, PDHX, EZH2, MAP2K1, CCND1, MAP2K2, PPP2R1B, RAP1A, RAF1, PTPA, SMAD6, PDK1, E2F7, RRAS, ZFP36L1, PIK3R4, PIK3CB, PPP1CA, CAMK4, PIK3R3, MAPK4, AKT2, PARP1, SERPINE1, IL6, NBN, CAPN1, VHL, MAPK7, CHEK1, MAPK1, DHCR24, RAP2B, KAT2B, RRAS2, CEBPB, ASXL2, CDKN1A, CAPNS1, MAPK3, FOXO3, PPP2R2A, IKBKB, TLR2, NRAS, PPP3R1, PDK4, CDK1, CDKN1B, PIK3R1, PDK2, MCU, RBL1, TGFBR2, ANAPC2, SQSTM1, CAPN6, PHF1, NFKB1, E2F2, CDC27, AKT1, PPP3CA, MDM2, ACVR1B, CHP1, EIF4E, PIK3R2, SMAD3, SMAD9, CACNA1S, ATF3, EP300, RALB, TGFBR3, PHF19, YPEL3
Column: jciinsight-6-154089-s054.xlsx-P_IPA_Senescence-Genes_in_our_datasets_within_the_IPA_senescence_pathway
Caption: Supplemental table 10

Genes (44): MAPK7, TGFB2, AKT1, MAP2K1, ETS1, MDM2, SMAD6, ANAPC2, ANAPC5, SMAD9, RBL1, RAF1, PIK3C2A, CDC27, RNF2, NBN, CDKN1A, YPEL3, DHCR24, SMAD1, EZH2, MAPK3, CDKN1B, BRAF, CDK1, CEBPB, MAPK1, E2F2, MAP2K7, PARP1, SMAD3, IL6, CCND1, E2F7, MAP2K2, FZR1, CHEK1, CDK4, FOXO3, SERPINE1, NFKB1, E2F1, KRAS, TGFB1
Column: jciinsight-6-154089-s054.xlsx-P_IPA_Senescence-Senescence_Database_Genes
Caption: Supplemental table 10

Genes (21): CHEK1, ETS1, MAP2K1, CDK1, E2F1, BRAF, CDKN1B, RAF1, FOXO3, SERPINE1, PIK3C2A, EZH2, AKT1, CDKN1A, CDK4, CCND1, DHCR24, MAP2K2, MAP2K7, CEBPB, YPEL3
Column: jciinsight-6-154089-s054.xlsx-P_IPA_Senescence-Unnamed_21
Caption: Supplemental table 10

Genes (39): CCND1, CEBPB, YPEL3, FZR1, SMAD1, CDK4, E2F7, MAPK1, ETS1, SMAD3, MAPK7, MDM2, ANAPC5, NBN, MAP2K1, AKT1, CDKN1A, RBL1, IL6, RAF1, PARP1, E2F1, NFKB1, CDKN1B, CDK1, TGFB2, EZH2, E2F2, CHEK1, KRAS, RNF2, ANAPC2, MAPK3, TGFB1, BRAF, SMAD6, SMAD9, MAP2K7, CDC27
Column: jciinsight-6-154089-s054.xlsx-P_IPA_Senescence-Unnamed_27
Caption: Supplemental table 10

Genes (6): GPI, ANXA5, ASPH, HSPA5, HSPB2, BAG3
Column: jciinsight-6-154089-s054.xlsx-Q_Tissue-Senescence_gene_name
Caption: Supplemental table 10

Genes (5): MAP3K11, CP, CDKN1A, MSH6, COX6A2
Column: jciinsight-6-154089-s056.xlsx-RNA_Worsens_With_WD_WDvUnT-Molecules
Caption: Supplemental table 4

Paper: PMC8783680
